Gene lists read by software from the paper's tables and supplementary files (Rummagene). Names were converted to human gene symbols, whatever the organism studied; row order is not kept.

Genes (19): PCP4 TAFA4 IL17D STK26 SLC35B3 NAALAD2 ARB2A PSMG2 HHATL SUSD2 FAXDC2 VPREB3 PEX19 FSTL5 ABHD14B SLC24A3 NMRK2 MT3 CYP11B2
Column: pone.0082309.nxml--Gene_symbol
Caption: down-regulated genes (Figure 1). The top 10 up- and down-regulated DEGs were listed in **Table 1**  The top 10 up-regulated (red) and down-regulated (green) DEGs in aldosterone producing adenoma samplesCYP11B2VPREB3PCP4MT3HHATLSLC24A3FAM19A4IL17DSUSD2NMRK2FAM172APSMG2LOC285812MST4PEX19ABHD14BC5orf4SLC35B3FSTL5NAALAD2

Paper: PMC3869669
